Source: Rummagene, which extracts columns of genes from supplementary tables. Genes are given as human symbols even where the study used another organism, and not in the table's order.

Genes (5): LOX LOXL1 LOXL2 LOXL3 LOXL4
Column: nihms-2100695.nxml-Table_1-Unnamed_0

Paper: PMC12377064
